Source: Rummagene, which extracts columns of genes from supplementary tables. Genes are given as human symbols even where the study used another organism, and not in the table's order.

Genes (1866): A1BG AAMDC AARSD1 ABHD14B ABL1 ABO ACAA1 ACADM ACADSB ACAN ACE ACHE ACOX1 ACP1 ACP5 ACP6 ACRBP ACRV1 ACTA2 ACVRL1 ACY1 ACY3 ACYP1 ADA ADA2 ADAM12 ADAM15 ADAM22 ADAM23 ADAM8 ADAM9 ADAMTS1 ADAMTS13 ADAMTS15 ADAMTS16 ADAMTS4 ADAMTS8 ADAMTSL2 ADAMTSL4 ADAMTSL5 ADGRB3 ADGRD1 ADGRE1 ADGRE2 ADGRE5 ADGRG1 ADH1B ADH4 ADIPOQ ADM AFAP1 AFM AFP AGER AGR2 AGRN AGRP AGT AGXT AHCY AHNAK AHNAK2 AHSG AHSP AIF1 AIF1L AKAP12 AKR1B1 AKR1C4 AKR7L AKT3 ALCAM ALDH3A1 ALDH5A1 ALPP AMBN AMBP AMIGO1 AMIGO2 AMN AMPD3 AMY1A AMY2A AMY2B ANG ANGPT1 ANGPT2 ANGPTL1 ANGPTL2 ANGPTL3 ANGPTL4 ANGPTL7 ANKMY2 ANKRD54 ANPEP ANXA10 ANXA11 ANXA2 ANXA3 ANXA4 ANXA5 AOC1 AOC3 AP1G2 AP3B1 APBB1IP APCS APEX1 APOA1 APOA2 APOBR APOC1 APOD APOE APOF APOH APOL1 APOM APP APPL2 APRT ARB2A AREG ARFIP1 ARG1 ARG2 ARHGAP25 ARHGAP45 ARHGEF10 ARHGEF5 ARL2BP ARSA ARSB ART3 ART5 ASAH1 ASAH2 ASGR1 ASGR2 ASPN ASRGL1 ATOX1 ATP5IF1 ATP6V1G2 ATRAID ATRN ATXN2L ATXN3 AXIN1 AXL AZU1 B3GNT7 B4GALT1 B4GAT1 BACC1 BACH1 BAIAP2 BANK1 BCAM BCAN BCAT1 BCHE BCL2 BCL2L15 BCR BDNF BGLAP BID BLMH BLNK BLVRB BMP10 BMP6 BMPER BNIP3L BOC BOLA1 BOLA2 BPIFA2 BPIFB1 BPIFB2 BRSK2 BSG BST1 BST2 BTC BTD BTN1A1 BTN2A1 BTN3A2 C1QA C1QL2 C1QTNF1 C1QTNF5 C1QTNF6 C1QTNF9 C1R C1RL C1S C1orf116 C1orf56 C2 C2CD2L C3 C4BPB C5 C6orf58 C7 C8B C9 CA1 CA11 CA12 CA13 CA14 CA2 CA3 CA4 CA5A CA6 CA9 CACNB3 CACYBP CALB1 CALB2 CALCA CALCB CALCOCO1 CALCOCO2 CAMKK1 CANT1 CAPG CAPN3 CAPS CARHSP1 CASP1 CASP10 CASP3 CASP7 CASP8 CASP9 CAT CBLIF CBLN4 CC2D1A CCDC50 CCER2 CCL11 CCL13 CCL14 CCL15 CCL16 CCL17 CCL18 CCL19 CCL20 CCL21 CCL22 CCL23 CCL24 CCL25 CCL26 CCL27 CCL28 CCL3 CCL4 CCL5 CCL7 CCL8 CCN1 CCN2 CCN3 CCN4 CCN5 CCS CD101 CD109 CD14 CD164 CD164L2 CD177 CD1C CD2 CD200 CD200R1 CD207 CD209 CD22 CD226 CD244 CD27 CD274 CD276 CD28 CD2AP CD300A CD300C CD300E CD300LF CD300LG CD302 CD33 CD34 CD36 CD38 CD4 CD40 CD46 CD48 CD5 CD55 CD58 CD59 CD5L CD6 CD63 CD7 CD70 CD72 CD74 CD79B CD80 CD83 CD84 CD86 CD8A CD99L2 CDA CDC27 CDCP1 CDH1 CDH15 CDH17 CDH2 CDH23 CDH3 CDH5 CDH6 CDHR1 CDHR2 CDHR5 CDKN1A CDKN2D CDNF CDON CDSN CEACAM1 CEACAM16 CEACAM19 CEACAM20 CEACAM21 CEACAM5 CEACAM8 CEBPB CELA2A CELA3A CELSR2 CEMIP2 CENPF CEP112 CEP152 CEP170 CEP20 CEP43 CEP85 CERT1 CES1 CES2 CES3 CFB CFD CFH CFHR2 CFHR4 CFHR5 CFI CGA CGB3 CGREF1 CHAC2 CHAD CHCHD10 CHCHD6 CHGA CHGB CHI3L1 CHIT1 CHL1 CHMP1A CHMP6 CHRDL2 CIAPIN1 CILP CIT CKAP4 CKMT1A CLC CLEC10A CLEC11A CLEC12A CLEC14A CLEC1A CLEC1B CLEC3B CLEC4G CLEC4M CLEC5A CLEC7A CLGN CLIC5 CLIP2 CLMP CLPS CLSTN2 CLSTN3 CLU CLUL1 CMC1 CNDP1 CNP CNPY4 CNTN1 CNTN2 CNTN3 CNTN4 CNTN5 CNTNAP2 CNTNAP4 COCH COL15A1 COL18A1 COL1A1 COL24A1 COL28A1 COL2A1 COL3A1 COL4A1 COL5A1 COL6A3 COL9A1 COLEC12 COMMD1 COMP COMT COQ7 CPA1 CPA2 CPA4 CPB1 CPB2 CPE CPM CPOX CPPED1 CPQ CPTP CPVL CPXM1 CPXM2 CR1 CR2 CRACR2A CRADD CREG1 CRELD1 CRELD2 CRH CRHBP CRIM1 CRIP2 CRIPTO CRISP2 CRISP3 CRNN CRTAC1 CRTAM CRYBB1 CRYGD CRYM CRYZL1 CSF1 CSF1R CSF2 CSF2RB CSF3 CSF3R CSPG4 CST1 CST3 CST5 CST6 CST7 CSTB CTBS CTF1 CTHRC1 CTRB1 CTRC CTRL CTSB CTSC CTSD CTSE CTSF CTSH CTSO CTSS CTSV CTSZ CWC15 CX3CL1 CXADR CXCL1 CXCL10 CXCL11 CXCL12 CXCL13 CXCL14 CXCL16 CXCL17 CXCL5 CXCL6 CXCL8 CXCL9 CYB5R2 CYTL1 DAG1 DAPK2 DAPP1 DARS1 DBH DBI DBN1 DBNL DCBLD2 DCC DCN DCTD DCTPP1 DCXR DDAH1 DDC DDI2 DDR1 DDT DECR1 DEFA1 DEFB104A DEFB4A DHRS4L2 DKK1 DKK3 DKK4 DKKL1 DLK1 DLL1 DNAJA4 DNAJB1 DNAJB14 DNAJB6 DNAJC21 DNAJC6 DNER DNM1 DNMBP DNPEP DNPH1 DOC2B DOK2 DPEP1 DPEP2 DPP10 DPP4 DPP6 DPP7 DPT DPY30 DRAXIN DRC8 DSC2 DSCAM DSG2 DSG3 DSG4 DTD1 DTNB DTX3 DTYMK DUSP29 DXO EBAG9 EBI3 ECE1 ECHDC3 ECHS1 ECI2 ECM1 EDAR EDDM3B EDF1 EDIL3 EDN1 EFCAB14 EFEMP1 EFHD1 EFNA1 EFNA4 EGF EGFL7 EGFLAM EGFR EGLN1 EHBP1 EHD3 EIF2AK2 EIF2AK3 EIF4G3 EIF5 ELOA ENAH ENDOU ENG ENO2 ENO3 ENPEP ENPP2 ENPP5 ENPP6 ENPP7 ENSA ENTPD2 ENTPD5 ENTPD6 ENTR1 EPGN EPHA1 EPHA2 EPHA4 EPHB4 EPHB6 EPHX2 EPO EPPK1 EPS8L2 ERBB2 ERBB3 ERBB4 EREG ERI1 ERMAP ERN1 ERP44 ESAM ESM1 ESYT2 EVI5 EXTL1 F11 F11R F12 F13B F2 F3 F7 FABP1 FABP2 FABP3 FABP4 FABP5 FABP6 FABP9 FADD FAM13A FAM171B FAM20A FAM3B FAM3D FAP FARSA FAS FASLG FBLN2 FBN2 FBP1 FCAMR FCAR FCER1A FCER2 FCGR2A FCGR2B FCGR3B FCN1 FCN2 FCRL1 FCRL2 FCRL3 FCRL5 FCRL6 FCRLB FDX1 FES FETUB FGA FGF2 FGF21 FGF5 FGFBP1 FGFBP2 FGFBP3 FGFR2 FGFR4 FGL1 FGR FHIT FIS1 FKBP4 FKBP5 FKBP7 FKBPL FLRT2 FLT3 FLT3LG FLT4 FN1 FNDC1 FOLH1 FOLR1 FOLR2 FOLR3 FOXJ3 FOXO1 FRZB FSHB FST FSTL1 FSTL3 FTCD FUCA1 FUOM FURIN FUT3 FUT8 FXN FXYD5 GAL GALNT10 GALNT2 GALNT3 GALNT5 GALNT7 GART GAS2 GAS6 GASK1A GBP1 GBP2 GBP4 GC GCLM GCNT1 GDF15 GDNF GFAP GFER GFRA1 GFRA2 GFRA3 GFRAL GGACT GGCT GGH GGT1 GGT5 GHR GHRL GIMAP7 GIPC2 GIPC3 GIT1 GLB1 GLO1 GLRX GLRX5 GLT8D2 GM2A GMFG GMPR GMPR2 GNAS GNLY GNPDA1 GNPDA2 GOLGA3 GOLM2 GORASP2 GOT1 GP1BA GP1BB GP2 GP6 GPA33 GPC1 GPC5 GPD1 GPHA2 GPIHBP1 GPNMB GPR15LG GPR37 GRAP2 GRHPR GRIK2 GRK5 GRN GRP GRPEL1 GSN GSR GSTA1 GSTA3 GSTM4 GSTP1 GSTT2B GUCA2A GUSB GZMA GZMB GZMH HADH HAGH HAVCR1 HBEGF HBQ1 HBZ HDDC2 HDGF HEPACAM2 HEXIM1 HGF HGFAC HIP1R HJV HLA-A HLA-DRA HLA-E HMBS HMCN2 HMOX2 HNMT HPCAL1 HPGDS HPSE HRC HRG HS1BP3 HS3ST3B1 HS6ST1 HSBP1 HSD17B14 HSDL2 HSPA1A HSPA2 HSPB1 HSPG2 HYAL1 HYOU1 ICAM1 ICAM2 ICAM3 ICAM4 ICAM5 ICOSLG IDI2 IDO1 IDUA IFI30 IFNAR1 IFNG IFNGR1 IFNGR2 IFNL1 IFNLR1 IGDCC4 IGF1R IGF2R IGFBP1 IGFBP2 IGFBP3 IGFBP4 IGFBP6 IGFBP7 IGFBPL1 IGHMBP2 IGSF21 IGSF3 IGSF8 IGSF9 IL10 IL10RA IL10RB IL12B IL12RB1 IL15RA IL16 IL17C IL17D IL17F IL17RA IL17RB IL18 IL18BP IL18R1 IL19 IL1R1 IL1R2 IL1RAP IL1RN IL22 IL22RA1 IL2RA IL31RA IL32 IL33R IL34 IL36A IL36G IL36R IL4R IL5RA IL6R IL6ST IL7 IL7R IMMT IMPA1 ING1 INHBB INHBC INPP1 INPP5D INSL4 INSL5 INSR IPCEF1 IQGAP2 IRAK4 ISLR2 ISM1 IST1 ITGA11 ITGA2 ITGA5 ITGA6 ITGAM ITGAV ITGB2 ITGB5 ITGB6 ITGB7 ITGBL1 ITIH3 ITIH4 ITIH5 ITPA ITPR1 JAM2 JAM3 JPT2 KAZALD1 KDR KEL KHK KIAA0319 KIF1C KIFBP KIR2DL2 KIR2DL3 KIR2DS4 KIR3DL1 KIR3DL2 KIRREL2 KIT KITLG KLB KLK1 KLK10 KLK11 KLK12 KLK13 KLK14 KLK15 KLK3 KLK4 KLK6 KLK7 KLK8 KLKB1 KLRB1 KLRD1 KLRF1 KLRK1 KRT18 KRT19 KRT5 KYAT1 KYNU LACTB2 LAG3 LAIR1 LAIR2 LAMA4 LAMB1 LAMP1 LAMP3 LAP3 LATS1 LAYN LBP LCAT LCN15 LCP1 LDLR LDLRAP1 LECT2 LEFTY2 LEPR LGALS1 LGALS3 LGALS3BP LGALS4 LGALS7 LGALS8 LGALS9 LGMN LHPP LIFR LILRA2 LILRA3 LILRA5 LILRA6 LILRB1 LILRB2 LILRB4 LILRB5 LIPF LMNB1 LMNB2 LMOD1 LONP1 LPA LPCAT2 LPL LPO LRG1 LRIG1 LRIG3 LRP11 LRPAP1 LRRC25 LRRC37A2 LRRC38 LRRN1 LRTM2 LSP1 LTA LTB LTBP2 LTBP3 LTBR LUZP2 LXN LY6D LY75 LY9 LY96 LYAR LYPD3 LYPD8 LYSMD3 LYVE1 LYZL2 LZTFL1 MAD1L1 MAGED1 MAMDC2 MAMDC4 MAN1A2 MAN2B2 MANF MANSC4 MAP2 MAP2K1 MAP4K5 MAPK13 MAPK9 MAPKAPK2 MARCO MASP1 MATN2 MATN3 MAVS MAX MB MBL2 MCAM MCEE MCEMP1 MDGA1 MDH1 MDK MECR MEGF10 MEGF11 MEGF9 MELTF MEP1A MEP1B MEPE MERTK MESD MET METAP1D MFGE8 MGLL MGMT MIA MICALL2 MICB MIF MILR1 MINDY1 MINK1 MITD1 MLN MME MMP1 MMP10 MMP12 MMP13 MMP3 MMP7 MMP8 MMP9 MOCS2 MOG MPHOSPH8 MPI MPO MRC1 MRI1 MSLN MSMB MSR1 MSRA MST1 MSTN MTHFD2 MTHFSD MTIF3 MTSS1 MTUS1 MUC13 MUC16 MUC2 MXRA8 MYBPC2 MYDGF MYO9B MYOC MYOM2 MYOM3 MZB1 NAAA NADK NAGA NAGK NAGPA NAP1L4 NAPRT NBL1 NCAM1 NCAM2 NCAN NCR1 NCR3LG1 NCS1 NECTIN2 NECTIN4 NELL1 NELL2 NEO1 NEXN NFASC NFATC1 NFE2 NFKB1 NFU1 NHERF2 NHLRC3 NID1 NID2 NINJ1 NIT1 NIT2 NMI NMNAT1 NOS1 NOS2 NOTCH1 NOTCH2 NOTCH3 NPC2 NPDC1 NPHS1 NPL NPPB NPPC NPTX1 NPTX2 NPTXR NPY NRCAM NRP1 NRP2 NRTN NT5C NT5E NTF3 NTRK2 NTRK3 NUB1 NUCB2 NUDT16 NUDT2 NUDT5 NUMB NXPH3 OBP2B OCLN ODAM OGA OGFR OGN OLFM4 OLR1 OMD OMG OMP OPLAH OPTC ORM1 OSCAR OSMR OSTN OTOA OTUD7B OXT P4HB PACS2 PADI2 PADI4 PAEP PAG1 PALM PALM2AKAP2 PAM PAMR1 PAPPA PARD3 PARK7 PARP1 PAXX PBLD PBXIP1 PCBD1 PCBP2 PCDH1 PCDH12 PCDH17 PCDH7 PCDH9 PCDHB15 PCOLCE PCSK7 PCSK9 PCYT2 PDCD1 PDCD1LG2 PDCD5 PDCD6 PDE5A PDGFRA PDGFRB PDIA3 PDIA4 PDIA5 PDLIM7 PDZD2 PDZK1 PEAR1 PEBP1 PECR PENK PEPD PER3 PF4 PFKFB2 PGA4 PGD PGF PGLYRP1 PGLYRP2 PGLYRP4 PHACTR2 PHLDB1 PHYKPL PI16 PI3 PIBF1 PIGR PIK3AP1 PIK3IP1 PILRA PILRB PINLYP PKD1 PKD2 PKLR PLA2G10 PLA2G15 PLA2G1B PLA2G2A PLAT PLAU PLAUR PLB1 PLCB2 PLEKHO1 PLG PLIN3 PLPBP PLSCR3 PLTP PLXDC1 PLXDC2 PLXNA4 PLXNB2 PM20D1 PMM2 PMS1 PNLIPRP1 PNLIPRP2 PNMA1 PODXL PODXL2 POMC PON1 PON2 PON3 POSTN PPCDC PPIE PPL PPM1F PPME1 PPP1R14A PPP1R14D PPP2R5A PRAP1 PRCP PRDX1 PRDX2 PRDX5 PRDX6 PRELP PRG2 PRG3 PRKAB1 PRKAR2A PRKD2 PRND PROCR PROK1 PROS1 PRR4 PRRT3 PRSS2 PRSS22 PRSS27 PRSS53 PRSS8 PRTFDC1 PRTG PRTN3 PSAP PSAPL1 PSCA PSG1 PSMD9 PSME1 PSME2 PSMG4 PSRC1 PSTPIP2 PTGDS PTGES2 PTGR1 PTH1R PTN PTPRB PTPRC PTPRF PTPRH PTPRK PTPRM PTPRN2 PTPRR PTPRS PTPRZ1 PTX3 PVALB PVR PXDNL PXN PYDC1 PYY PZP QDPR QPCT QSOX1 RAB11FIP3 RAB2B RAB44 RAB6A RABEP1 RABGAP1L RALY RANBP1 RAPGEF2 RARRES1 RARRES2 RASSF2 RBKS RBM17 RBP1 RBP2 RBP7 RBPMS2 RECK REG1A REG1B REG3A REG3G REG4 RELT REN RET RETN RGMA RGMB RIDA RIGI RILP RILPL2 RLN2 RNASE1 RNASE10 RNASE3 RNASE4 RNASE6 RNASEH2A RNASET2 RNF149 RNF43 ROBO1 ROBO2 ROBO4 ROR1 RPA2 RPE RPL14 RRM2 RRM2B RSPO1 RSPO3 RTBDN RTN4IP1 RTN4R S100A12 S100A13 S100A16 S100A3 S100A4 S100P SAA4 SAMD9L SAT2 SAXO6 SBSN SCAMP3 SCARA5 SCARB2 SCARF1 SCARF2 SCG2 SCG3 SCGB1A1 SCGB3A1 SCGB3A2 SCGN SCLY SCN4B SCP2 SCPEP1 SCRG1 SCRN1 SDC1 SDC4 SDCCAG8 SDHB SDK2 SEC31A SEL1L SELE SELENOP SELL SELP SELPLG SEMA3F SEMA4C SEMA4D SEMA6C SEMA7A SEPTIN9 SERPINA1 SERPINA11 SERPINA12 SERPINA3 SERPINA4 SERPINA5 SERPINA6 SERPINA9 SERPINB1 SERPINB5 SERPINB6 SERPINB8 SERPINB9 SERPINC1 SERPIND1 SERPINE1 SERPINE2 SERPINF1 SERPINF2 SERPING1 SERPINH1 SERPINI1 SERPINI2 SETMAR SEZ6L SEZ6L2 SF3B4 SFRP1 SFRP4 SFTPA1 SFTPA2 SFTPD SGSH SH2B3 SH3BP1 SH3GLB2 SHBG SHH SHISA5 SHMT1 SHPK SIAE SIGLEC1 SIGLEC10 SIGLEC5 SIGLEC6 SIGLEC7 SIGLEC8 SIGLEC9 SIL1 SIRPA SIRPB1 SIRT2 SKAP1 SLA2 SLAMF1 SLAMF6 SLAMF7 SLAMF8 SLC27A4 SLC39A14 SLC39A5 SLC4A1 SLIT2 SLITRK6 SLMAP SLURP1 SMAD3 SMOC1 SMOC2 SMPD1 SMPD3 SMPDL3A SNAP25 SNAP29 SNCA SNCG SNED1 SNX15 SNX18 SNX9 SOD1 SOD2 SOD3 SORBS1 SORCS2 SORD SORT1 SPAG1 SPARC SPARCL1 SPESP1 SPINK1 SPINK2 SPINK4 SPINK5 SPINK6 SPINK8 SPINT1 SPINT2 SPOCK1 SPON1 SPON2 SPP1 SPRED2 SPRR3 SPRY2 SPTLC1 SRP14 SSC4D SSC5D ST13 ST3GAL1 ST6GAL1 STAB2 STAMBP STAT2 STC1 STC2 STK4 STX16 STX4 STX7 STX8 SUGP1 SULT1A1 SULT2A1 SUMF2 SUSD1 SUSD2 SUSD4 SUSD5 SV2A SWAP70 SYTL4 TAB2 TACC3 TACSTD2 TAFA5 TALDO1 TANK TARBP2 TBC1D17 TBC1D23 TBCA TBCB TBCC TCL1A TCN1 TCN2 TCTN3 TDP1 TDRKH TEF TEK TEX101 TF TFF1 TFF2 TFF3 TFPI TFPI2 TFRC TG TGFA TGFB1 TGFB2 TGFBI TGFBR1 TGFBR2 TGFBR3 TGM2 TGOLN2 THBD THBS2 THBS4 THOP1 THPO THSD1 THTPA THY1 TIGAR TIMD4 TIMM10 TIMP2 TIMP3 TIMP4 TINAGL1 TIPE2 TJAP1 TK1 TLR1 TLR3 TLR4 TMED8 TMEM106A TMEM132A TMEM25 TMPRSS11D TMPRSS15 TMPRSS5 TMSB10 TNC TNF TNFAIP2 TNFAIP8 TNFRSF10A TNFRSF10B TNFRSF10C TNFRSF11A TNFRSF11B TNFRSF12A TNFRSF13B TNFRSF13C TNFRSF14 TNFRSF17 TNFRSF19 TNFRSF1A TNFRSF1B TNFRSF21 TNFRSF4 TNFRSF6B TNFRSF8 TNFRSF9 TNFSF10 TNFSF11 TNFSF12 TNFSF13 TNFSF13B TNFSF14 TNFSF8 TNN TNR TNXB TOR1AIP1 TP53 TP53I3 TPK1 TPMT TPP1 TPPP3 TPR TPSAB1 TPSD1 TRAF2 TRDMT1 TREH TREM2 TREML2 TRIM21 TRIM25 TRIM40 TRIM5 TSC22D1 TSPAN1 TSPAN15 TSPAN8 TSPYL1 TST TTF2 TTR TXN TXNDC15 TXNDC5 TXNDC9 TXNRD1 TYMP TYRO3 TYRP1 UBAC1 UBE2L6 ULBP2 UMOD UNC5D UNG UPB1 UROD UROS USP28 USP8 UXS1 VAMP8 VASH1 VASN VAT1 VAV3 VCAM1 VCAN VCPKMT VEGFA VEGFB VEGFC VGF VIT VMO1 VNN1 VNN2 VPS4B VSIG10 VSIG10L VSIG2 VSIR VSNL1 VSTM1 VSTM2L VTI1A VWA1 VWC2 VWC2L VWF WARS1 WASF1 WASF3 WASHC3 WFDC1 WFDC12 WFIKKN1 WFIKKN2 WIF1 WNT9A WWP2 XCL1 XRCC4 YAP1 YJU2 YOD1 ZBP1 ZBTB16 ZBTB17 ZFYVE19 ZP3 ZPR1
Column: 10194_2024_1853_MOESM5_ESM.xlsx-Plasma-Migraine_MA_and_MO-Unnamed_12

Genes (58): ADRA1A ADRA1B ADRA1D ADRA2A ADRA2B ADRA2C ADRB3 AKR1C1 BCL2 CALCRL CASP1 CASP3 CCND1 CFTR DRD2 DRD3 DRD4 EDNRA FABP2 GP1BA HSPA5 HTR1A HTR1B HTR1D HTR1E HTR1F HTR2A HTR2B HTR2C HTR4 HTR7 IKBKB MAPK1 MAPK15 MAPK3 MAPK4 MAPK6 MAPK7 MYC NEU1 NFKBIA PCNA PPARA PPARG PRKAA1 PRKAA2 PRKAB1 PRKAB2 PRKAG1 PRKAG2 PRKAG3 PTGS1 PTGS2 RPS6KA3 S100A7 THBD TNFAIP6 TP53
Column: 10194_2024_1853_MOESM10_ESM.xlsx-Sheet1-Unnamed_2

Genes (64): ACADSB ADRB1 ADRB2 ADRB3 ALDH5A1 CA1 CA2 CA3 CA4 CACNA1C CACNA1D CACNA1E CACNA1F CACNA1S CACNB1 CACNB2 CACNB3 CACNB4 CALCA CALCB CALCRL CD274 CDKN1A GABRA1 GRIK1 GRIK2 GRIK3 GRIK4 GRIK5 HDAC1 HDAC10 HDAC11 HDAC2 HDAC3 HDAC4 HDAC5 HDAC6 HDAC7 HDAC8 HDAC9 HGF HTR1A HTR1B ODC1 OGDH PPARA PPARD PPARG RHOB SCN10A SCN11A SCN1A SCN1B SCN2A SCN2B SCN3A SCN3B SCN4A SCN4B SCN5A SCN7A SCN8A SCN9A SNAP25
Column: 10194_2024_1853_MOESM10_ESM.xlsx-Sheet1-Unnamed_8

Genes (35): APOBR BANK1 CA12 CBLN4 CCL16 CD207 CHIT1 CLEC1A COLEC12 DLL1 DNER FCAR GALNT3 GASK1A GUSB HBQ1 IL7R LATS1 LGALS1 LRP11 MMP3 NAAA NEO1 PDCD1LG2 PDCD5 PPCDC PROK1 SDK2 SPARCL1 TNFRSF11A TOR1AIP1 TPSAB1 TSPAN8 UBE2L6 VMO1
Column: 10194_2024_1853_MOESM15_ESM.xlsx-Sheet1-Unnamed_1

Genes (35): APOBR BANK1 CA12 CBLN4 CCL16 CD207 CHIT1 CLEC1A COLEC12 DLL1 DNER FCAR GALNT3 GASK1A GUSB HBQ1 IL7R LATS1 LGALS1 LRP11 LRRC37A2 MMP3 NAAA NEO1 PDCD1LG2 PPCDC PROK1 SDK2 SPARCL1 TNFRSF11A TOR1AIP1 TPSAB1 TSPAN8 UBE2L6 VMO1
Column: 10194_2024_1853_MOESM16_ESM.xlsx-Sheet1-Unnamed_1

Genes (17): CA12 CBLN4 CLEC1A COLEC12 FCAR GALNT3 GASK1A LATS1 LRP11 MMP3 NAAA NEO1 PPCDC PROK1 TPSAB1 TSPAN8 UBE2L6
Column: 10194_2024_1853_MOESM17_ESM.xlsx-migraine-Table_S13_Bias_rate_for_Mendelian_randomization_with_sample_overlap

Genes (10): BANK1 CD207 CHIT1 DLL1 DNER HBQ1 LRRC37A2 PDCD1LG2 TOR1AIP1 VMO1
Column: 10194_2024_1853_MOESM17_ESM.xlsx-migraine-Unnamed_12

Genes (9): APOBR CCL16 GUSB IL7R LGALS1 MMP3 SDK2 SPARCL1 TNFRSF11A
Column: 10194_2024_1853_MOESM17_ESM.xlsx-migraine-Unnamed_24

Paper: PMC11389401 (part 2 of 2)
